Paper: PMC8298984
Source: Rummagene, which extracts columns of genes from supplementary tables. Genes are given as human symbols even where the study used another organism, and not in the table's order.

Column: 41419_2021_4012_MOESM7_ESM.xlsx-Sheet1-qPCR_primers
Caption: levels were calculated using the 2−ΔΔCt method. The primers were listed in Supplementary Table **4**  Supplementary Table 4
Genes (8): CASP1, CASP5, DDX3X, IL17RB, PDE4D, SOCS1, TRIB1, TSLP

Column: 41419_2021_4012_MOESM5_ESM.xlsx-Sheet1-GENE
Caption: We identified 711 aberrant methylated genes (fold change (FC) > **2**  Supplementary Table 2
Genes (662): AAGAB, ABCB10, ABLIM3, ACBD5, ACKR5, ACLY, ACOT7, ACTB, ACTL7A, ACVR1C, ADAMTS14, ADAMTS16, ADAMTSL5, ADGRG2, ADORA1, AFF2, AIMP2, AKR1B10, ALDOA, ANGPTL6, ANKMY1, ANTKMT, AOC3, AQP6, ARHGAP10, ARHGAP36, ARNT, ART1, ASH2L, ASNS, ATAD3C, ATCAY, ATG5, ATP5MC2, ATP6V1E2, ATRAID, AZI2, B3GALNT2, B9D1, BARD1, BATF2, BCAP31, BCL11A, BCO2, BDNF, BEAN1, BEST3, BIN1, BRCA1, BRCA2, BRIP1, BTBD6, BTN2A1, C14orf180, C16orf78, C18orf32, C19orf67, C1QC, C22orf42, C2orf80, C3orf49, C5orf58, C9orf153, CACNA1G, CACNA1H, CADM3, CADPS, CAMK1G, CAMK2B, CAMSAP2, CAPN5, CARD10, CARHSP1, CARS2, CASP1, CASP4, CASP5, CATSPERD, CAV2, CBFA2T2, CCDC107, CCDC134, CCDC27, CCDC63, CCDC77, CCDC86, CCDC91, CCHCR1, CCNB2, CCND3, CD19, CDH1, CDH16, CDK14, CDK17, CDKN2A, CDYL, CEACAM19, CEACAM20, CEACAM3, CEACAM4, CELF2, CERKL, CFAP44, CHD3, CHKA, CHN2, CHRM2, CHURC1, CIART, CIMAP1A, CIPC, CLCN2, CLEC12A, CLEC3B, CLUH, CNNM2, CNTN4, COBL, COL14A1, COL6A3, COLGALT2, COPS7A, COQ4, COX6B2, COXFA4L2, CPAP, CPNE6, CPO, CPSF3, CRACR2A, CRADD, CREBL2, CRNKL1, CRYAB, CRYBA2, CRYBA4, CSNK1G3, CSPG4, CTNNA2, CXCL6, CYBRD1, CYP2R1, CYSLTR2, CYTIP, D2HGDH, DACT3, DCAF10, DCAF12, DCAF13, DCP1B, DCT, DCTN1, DCTN5, DDHD1, DDR2, DDX3X, DGKA, DHRS4, DLGAP5, DMAP1, DMRT2, DNAH2, DNAJC5B, DNPH1, DOHH, DOP1B, DPPA5, DSTN, DUSP12, DUSP18, DYM, DYNLL2, EDAR, EDDM3A, EGLN2, EIF4G1, ELMO1, ELN, ELOF1, ELOVL1, EMC9, ENTPD6, ENTPD7, EOLA1, EPHA7, EPHB4, ERI2, ERICH5, ETV4, EXTL3, EYA4, F10, F2, FAF1, FAM174B, FAM177B, FAM3B, FANCC, FBLIM1, FBXL12, FCRLB, FGFR3, FGFR4, FGFRL1, FGR, FIBCD1, FMNL3, FN1, FNDC11, FOXE1, FOXP2, FRG2C, FSHR, FURIN, G2E3, GALNT7, GBGT1, GCH1, GET1, GGN, GGT6, GJA9, GKN2, GLIPR2, GLUD1, GNAI2, GNAL, GPRIN1, GPS1, GSE1, GSR, GTF2IRD1, H1-3, HACD2, HAO1, HBE1, HBG2, HELB, HES5, HEXA, HIGD1B, HIVEP2, HOXB5, HOXB9, HSPB2, HTR3A, HTR3B, IER3IP1, IFIT3, IFITM10, IFT38, IGF2, IGF2BP2, IGSF23, IL17RB, IL1RN, IL4I1, IL5RA, IL6ST, ILDR1, INS-IGF2, IQCJ-SCHIP1, IQUB, IRF2BP1, IRF5, IVD, JUP, KAT7, KCNH5, KCNJ10, KCNJ3, KCNK7, KCNMA1, KCTD1, KIAA0513, KIAA1755, KIF21A, KIF27, KIR2DL1, KLC2, KLC3, KLHL8, KLK12, KLK14, KLK8, KLRB1, KNL1, KRABD2, KRABD4, L3MBTL4, LAMTOR1, LARP1B, LARP7, LASP1, LCE1E, LCN8, LEF1, LGALS12, LIG1, LIPA, LIPC, LITAF, LKAAEAR1, LMF1, LNX1, LPIN1, LRIG2, LSM4, LSMEM2, MAP2K5, MAPK7, MARCHF7, MARCKSL1, MCC, MDGA2, MFGE8, MFSD11, MGAT3, MICAL1, MIDN, MME, MOGS, MPG, MRE11, MROH2A, MRPL20, MRPL30, MRPS27, MTFR1L, MTG1, MTUS1, MTX3, MUCL1, MX1, MYBPH, NAA20, NAF1, NAT1, NBL1, NBPF6, NCR2, NDRG2, NDUFS8, NEDD1, NEK1, NEK3, NEURL1B, NFASC, NFYA, NIBAN3, NKD1, NLE1, NPM2, NPSR1, NR4A3, NR5A1, NRCAM, NSDHL, NSUN6, NTMT1, NUDT7, NUDT9, NUTM1, ODF2, OLFM1, OPALIN, OR10G4, OR14A2, OR2T10, OR4K15, OR51T1, OR8J3, OR9K2, ORC6, OSBPL1A, OTOA, OTX1, P2RX1, P2RX4, P4HA1, PA2G4, PAGE2, PAK3, PAK6, PANK1, PARP3, PCDHB2, PCF11, PDE2A, PDE4B, PDE4D, PDGFD, PEG3, PELP1, PEX5L, PGAP2, PHYHD1, PI16, PIK3R6, PKD1L3, PKP4, PLA2G2A, PLA2G2D, PLA2G4E, PLCB4, PLCD1, PLEKHH1, PLIN5, PLPPR2, PLXNA2, PLXNB1, PNPLA5, POMT2, POP1, PPARG, PPFIA2, PPIL2, PPP1R12A, PPP1R14A, PPP1R36, PPP2R3A, PPP4R2, PPP6R3, PPRC1, PPT2, PPY, PRDM2, PRDX1, PRKACA, PRKACB, PROM1, PRR11, PRR5-ARHGAP8, PRSS53, PSMB2, PSMF1, PTGES3, PTN, PTPRS, PTRH2, PTX4, PUM1, PURG, QPRT, RAB11B, RAB3C, RAB3IP, RAET1E, RAPGEF3, RARA, RASA3, RAVER1, RBBP4, RBP4, RBPMS, RDM1, RFC2, RFLNA, RGS6, RNF138, RNF144A, RNF145, RNF31, RNLS, ROBO1, ROBO3, RPE, RPL10, RPL13, RPL17, RPL3L, RPP30, RPS27A, RPS27L, RPS6KA2, RSPH6A, RSU1, RTL10, RTN4RL2, RUFY1, RUNX1T1, RXFP1, S100A16, SARDH, SATB1, SBK2, SC5D, SCIMP, SCNN1A, SERPINA7, SFXN3, SGO1, SHANK2, SHISA5, SIL1, SIRPG, SLAIN1, SLAMF7, SLC11A2, SLC12A5, SLC12A8, SLC16A3, SLC17A5, SLC35A2, SLC35B2, SLC35F3, SLC36A1, SLC39A1, SLC46A1, SLC46A3, SLC4A2, SLC50A1, SLC6A15, SLC6A2, SLC75A1, SLC7A3, SLC7A9, SLC9A7, SMAD7, SMARCC2, SNAP47, SNAP91, SNCA, SNTB1, SOCS1, SORBS1, SP140, SPATA3, SPECC1L, SPIRE1, SPMIP6, SPON1, SPRED2, SPRED3, SPTBN2, SPTSSB, SS18L1, SSR3, SSX2IP, STARD8, STAT5A, STAU2, STEAP2, STIL, STK26, STK36, STRADA, STXBP2, STXBP6, SUCNR1, SUPT5H, SUSD5, SYBU, SYNJ2BP-COX16, SYT17, SYTL2, TAF6, TANC2, TANGO2, TARM1, TBC1D22B, TCERG1L, TCIRG1, TCOF1, TCTN1, TENM2, TERT, TEX101, TEX13A, TFAP2A, TFPI, TGFBR3, TGIF2-RAB5IF, THPO, TIPARP, TIRAP, TLE2, TLE3, TM2D2, TMC4, TMCC3, TMEM143, TMEM150C, TMEM163, TMEM191C, TMEM235, TMEM256, TMEM263, TMEM41B, TMEM45A, TMIGD3, TMPRSS3, TOM1L2, TOMM40, TPD52L1, TPRX1, TRABD, TRH, TRIB1, TRIM2, TRIM37, TRIM55, TRIQK, TRNT1, TRPM2, TRPV1, TSC2, TSLP, TSPEAR, TTC27, TTC39C, TTLL11, TTLL6, TUBA1B, TYMP, TYW1B, UBE2G2, UBP1, UFM1, UHMK1, UMOD, USH1C, USP44, UXS1, VCF2, VILL, VPS25, VWA2, WDR17, WFIKKN2, WNK2, WRAP73, XPNPEP3, YPEL4, ZBTB49, ZDHHC23, ZDHHC7, ZDHHC9, ZFP41, ZNF205, ZNF28, ZNF285, ZNF286A, ZNF3, ZNF365, ZNF385A, ZNF480, ZNF484, ZNF540, ZNF566, ZNF573, ZNF575, ZNF618, ZNF623, ZNF667, ZNF668, ZNF706, ZNF780A, ZNF790, ZPBP, ZSCAN22
